Paper: PMC13613964
Source: Rummagene, which extracts columns of genes from supplementary tables. Genes are given as human symbols even where the study used another organism, and not in the table's order.

Column: Supplementary_Data3.pdf-0-Gene
Genes (22): ARHGAP45 ASAH1 CAPN1 CD151 CTNNAL1 GOLGA2 MADD MAF1 MAP4K2 MTIF3 MYO1C NOLC1 NUGGC PDLIM5 PPP1R12C PTPRJ QTMAN SRPK1 TRIP10 TRMT1 UBR4 YIF1B

Column: Supplementary_Data3.pdf-1-MAP4K2
Genes (22): AGRN APOB ARAF COPA CTNNAL1 CUEDC2 FASN GET3 HYI IVNS1ABP KLKB1 MAP2K2 MAP3K5 PCK1 POLR2A RNH1 SNX17 STAT3 TDP2 TF VPS13A XRCC1

Column: Supplementary_Data3.pdf-2-HBP1
Genes (16): EXOSC4 HYI HYOU1 MST1 PAXBP1 PIK3C2A PUM2 RAF1 RBM5 SH2B3 SLC25A17 TRIOBP UBE2Q1 UROD USP15 XPO1

Column: Supplementary_Data4.xlsx-Table_SIV-Unnamed_5
Genes (7): APOB NUGGC PCK1 PDLIM5 QTMAN SRPK1 TF

Column: Supplementary_Data4.xlsx-Table_SV-Unnamed_5
Genes (12): AGRN EXOSC4 GAPDH PIK3C2A PTPRJ SLC25A17 TRIOBP TRMT1 UBE2Q1 UBR4 VPS13A YIF1B

Column: Supplementary_Data6.xlsx-Table_SVIII-Table_SVIII_Summary_statistics_for_single-probe_ctmutRNA_assays_in_tissues_using_RT-qPCR_corresponding_to_Fig_7
Genes (10): AGRN EXOSC4 PIK3C2A PTPRJ SLC25A17 TRIOBP UBE2Q1 UBR4 VPS13A YIF1B

Column: Supplementary_Data6.xlsx-Table_SIX-Table_SIX_Summary_statistics_for_the_single-probe_ctmutRNA_assays_in_HCCP_and_LCP_samples_using_dPCR_corresponding_to_Fig_8
Genes (8): EXOSC4 PIK3C2A PTPRJ TRIOBP TRMT1 UBE2Q1 UBR4 VPS13A
